Paper: PMC10135001
Gene lists read by software from the paper's tables and supplementary files (Rummagene). Names were converted to human gene symbols, whatever the organism studied; row order is not kept.

Column: antioxidants-12-00844.nxml--Protein
Caption: database to determine their molecular functions, biological processes, and cellular components (Table 3 and **Table 4**)  Functional properties and location of epididymal adipose tissue proteins of 25-week-old CP that exhibited significant changes in their expression levelsDown-regulationAntioxidantsCATPRDX3GSTM2OxidoreductasesPHGDHMDH1HydrolaseLAP3Up-regulationIron storageFTL1
Genes (6): CAT GSTM2 LAP3 MDH1 PHGDH PRDX3
